Paper: PMC10164326
Gene lists read by software from the paper's tables and supplementary files (Rummagene). Names were converted to human gene symbols, whatever the organism studied; row order is not kept.

Column: 12933_2023_1818_MOESM1_ESM.docx-1-gene
Caption: human mesenteric arteries from healthy and T2DM donors were derived from a public dataset GSE**1**  Additional file 1: Fig. S1 Single-cell analysis of endothelial cells from healthy and T2DM donors. A, B UMAP plot showing 6,917 mesenteric arterial cells isolated from 2 healthy control (N) and 1 T2DM (T) male donors. Number of cells sequenced are: N1_1: 1069, N1_2: 729, N2_1: 389, N2_2: 382, N2_3: 406, N2_4: 306, T2_1: 1814, T2_2: 1822. C UMAP plot showing clusters identified by graph-based semi-unsupervised clustering. D Dot plot of top five traditional markers used for cell identity. E, F Feature plots showing gene expression of Cdh5 (E) and Pecam1 (F), as representative genes of classical markers for endothelial cells. Ctrl, control; T2DM, Type 2 diabetes mellitus; UMAP, Uniform Manifold Approximation and Projection. Fig. S2 WWP2-mediated Ubiquitin (Ub)-dependent degradation of DDX3X is not a lysosome pathway. A Effects of lysosome inhibitor chloroquine (CQ) on WWP2-mediated K63-linked polyubiquitination of DDX3X. Human umbilical vein endothelial cells (HUVECs) were transfected with expression plasmids encoding HA-WWP2 and Ub K63, and then treated with the indicated concentrations of CQ for 24 h or DMSO as control. B, C Representative Western blotting analysis (B) and quantitative analysis (C) of HA-WWP2 and DDX3X protein levels. HUVECs were transfected with expression plasmids encoding HA-WWP2, and then treated with the indicated concentrations of CQ for 24 h or DMSO as control. Values are shown as mean ± SD (***P < 0.001, one-way ANOVA with Dunnett’s multiple comparison post-hoc test). Fig. S3 Endothelial-specific Wwp2 knockout in mice leads to up-regulation of endothelial DDX3X expression. A, B, C, D Representative immunofluorescent staining of aortic cross sections for the indicated mice (A, C) and quantitative analysis of relative fluorescence intensity of DDX3X in CD31 positive cells (B, D). (n = 6 mice per group). Red, DDX3X; Green, CD31 (a marker of ECs); blue, DAPI. scale bar 50 µm. (***P < 0.001, two-tailed unpaired Student t-tests). Cdh5 Cre-, (Cdh5 Cre-; Wwp2fl/fl mice); Cdh5 Cre+, (Cdh5 Cre+; Wwp2fl/fl mice); DAPI, 4′,6-diamidino-2-phenylindole; ECs, Endothelial cells; T2DM, Type 2 diabetes mellitus. Table S1. The clinical information of donors in the GSE156341 dataset. BMI, Body Mass Index; HC, healthy control; T2DM, Type 2 diabetes mellitus. Table S2. Cell types_top50_markers. Cell types were identified according to the expression of top 50 known markers. Table S3. Expression changes of genes in KEGG apoptosis pathway. NS, not significant
Genes (190): ACKR1, ACKR3, ACTG1, ADAMTS1, ADH1B, ADIRF, AFF3, AIF1, AIM2, AKR1C3, APOC1, APOD, APOE, AQP1, AQP3, ARHGAP24, ATP1B3, BACH2, BANK1, BCL11A, BLK, BST2, C1QA, C1QB, C1QC, C1R, C1S, C3, CAV1, CCDC80, CCL3, CCL4, CCL4L2, CCN1, CCN2, CD14, CD163, CD19, CD200, CD22, CD24, CD37, CD59, CD74, CD79B, CFD, CLDN5, CLEC2D, CLU, COL1A2, COL6A1, COL6A2, COL8A1, CPM, CST3, CTSB, CTSD, CTSS, CTSZ, CX3CL1, CYBA, DCN, DGKD, EEF1A1, EGFL7, ELN, EMP1, EPAS1, FBLN1, FCER1G, FCER2, FCGBP, FCMR, FCN1, FCRL1, FCRL2, FCRLA, FGL2, FKBP11, FOS, FSTL1, GAPDH, GAPT, GJA4, GPNMB, GPX3, GSN, H4C3, HEG1, HLA-DPA1, HLA-DPB1, HLA-DQA1, HLA-DRA, HLA-DRB1, HLA-DRB5, HLA-E, HMOX1, HSP90B1, HSPB1, HSPG2, HTRA3, HVCN1, HYAL2, ID1, IER2, IFI27, IFT57, IGFBP3, IGFBP5, IGFBP6, IL1B, IL1R2, IL4R, ISG15, ITLN1, KCNG1, KLF2, LGMN, LUM, LYZ, MAFB, MDM4, MFAP5, MMRN1, MS4A1, MS4A4A, MT-CO1, MT-ND3, MT-ND4, MT1E, MT1G, MT2A, NHERF2, NIBAN3, ORAI2, PECAM1, PFN1, PLA2G2A, PLEKHF2, PLTP, PPIB, PSAP, RALGPS2, RASGRP2, RHOH, RNASE1, RPL17, RPL3, RPL8, RPS15, RPS2, RUBCNL, S100A8, S100A9, SAT1, SEC11C, SELENOP, SELENOW, SERPINE2, SERPINF1, SFRP2, SH3BGRL3, SLPI, SOX18, SPARCL1, SRP14, SSR4, STAG3, STMN1, STRBP, SUB1, TAGLN, TIMP1, TLR10, TM4SF1, TMEM154, TMSB10, TNFAIP8, TNFRSF13C, TNFSF10, TPT1, TSTD1, TXNIP, TYROBP, VIM, VPREB3, VSIG4, VWF, XBP1, ZCCHC7

Column: 12933_2023_1818_MOESM1_ESM.docx-2-Genes
Genes (82): AIFM1, AKT1, AKT2, AKT3, APAF1, ATM, BAD, BAX, BCL2, BCL2L1, BID, BIRC2, BIRC3, CAPN1, CAPN2, CASP10, CASP3, CASP6, CASP7, CASP8, CASP9, CFLAR, CHP1, CHUK, CSF2RB, CYCS, DFFA, DFFB, ENDOD1, ENDOG, EXOG, FADD, FAS, FASLG, IKBKB, IKBKG, IL1A, IL1B, IL1R1, IL1RAP, IL3RA, IRAK1, IRAK2, IRAK3, IRAK4, MAP3K14, MYD88, NFKB1, NFKBIA, NGFR, PIK3CA, PIK3CB, PIK3CD, PIK3CG, PIK3R1, PIK3R2, PIK3R3, PIK3R5, PPP3CA, PPP3CB, PPP3CC, PPP3R1, PRKACA, PRKACB, PRKAR1A, PRKAR1B, PRKAR2A, PRKAR2B, PRKX, RELA, RIPK1, TNF, TNFRSF10A, TNFRSF10B, TNFRSF10C, TNFRSF10D, TNFRSF1A, TNFSF10, TP53, TRADD, TRAF2, XIAP
